Source: Rummagene, which extracts columns of genes from supplementary tables. Genes are given as human symbols even where the study used another organism, and not in the table's order.

Genes (5): FOSL2, GADD45B, PHLDA1, RALGDS, RASD1
Column: med-2021-0286.nxml--Module; med-2021-0286.nxml--Alias
Caption: RT-PCR primers for mRNA expression measurementsNAMPTGADD45BFOSL2RTP3RASD1RALGDSβ-actin

Genes (6): FOSL2, GADD45B, NAMPT, RALGDS, RASD1, RTP3
Column: med-2021-0286.nxml--Gene_name
Caption: RT-PCR primers for mRNA expression measurementsNAMPTGADD45BFOSL2RTP3RASD1RALGDSβ-actin

Paper: PMC8130015
